Paper: PMC10968325
Gene lists read by software from the paper's tables and supplementary files (Rummagene). Names were converted to human gene symbols, whatever the organism studied; row order is not kept.

Column: antioxidants-13-00356.nxml-Table_1-Genes
Genes (8): TXNRD1, GCLC, GPX1, SELENOP, GCLM, SEPHS2, SOD1, TJP1
